Paper: PMC6151027 (part 6 of 6)
Gene lists read by software from the paper's tables and supplementary files (Rummagene). Names were converted to human gene symbols, whatever the organism studied; row order is not kept.

Column: 12864_2018_5080_MOESM3_ESM.xlsx-D1_vs_D9_1036_AR-DEGs-Symbol
Genes (1031): AACS, AASS, ABCA8, ABCB1, ABCB9, ABCC9, ABCG5, ABCG8, ABHD12, ABHD2, ABHD5, ACAA1, ACACA, ACADSB, ACAP2, ACAT2, ACBD7, ACE2, ACLY, ACMSD, ACOX2, ACSBG2, ACSL1, ACSL4, ACSL6, ACTA1, ACTL6A, ADAM28, ADAMTS3, ADAMTS5, ADCY5, ADH1C, ADIPOR2, ADM, ADRA1B, ADSL, AFAP1, AFMID, AGMO, AGRN, AGXT2, AIFM2, AK1, AK3, AKAP19, AKR1A1, AKR1B10, AKR1D1, ALAS1, ALDH18A1, ALDH1A1, ALDH9A1, ALG14, AMN, ANGPTL3, ANGPTL4, ANKRD22, ANLN, ANP32E, ANXA13, ANXA7, AP1AR, APOA4, APOA5, APOB, ARHGAP18, ARHGAP19, ARHGEF1, ARHGEF3, ARRDC4, ARSB, ARSD, ARVCF, ASB5, ASMTL, ASPH, ASPM, ASPSCR1, ASS1, ATAD3A, ATAD5, ATL1, ATP1B1, ATP5PO, ATP6V0D2, ATR, AURKA, B2M, BACE2, BACH1, BAK1, BARD1, BASP1, BCKDHB, BCL2L1, BCL6, BEND3, BEND4, BHLHE41, BHMT, BIRC5, BLVRA, BNIP3, BORA, BPNT1, BRCA1, BRCA2, BRINP1, BSG, BTG1, BTG2, BUB1, BUB1B, C1QTNF9, C1S, C3AR1, C6, C8A, C8B, CA13, CA9, CABIN1, CALCA, CAPSL, CARHSP1, CARS1, CASP1, CBR1, CCDC47, CCDC57, CCN1, CCNA2, CCNB2, CCNB3, CCND2, CCNG2, CD151, CD24, CD3D, CD3E, CD74, CD9, CDC20, CDC42EP3, CDC7, CDCA3, CDCA7L, CDH17, CDHR2, CDK1, CDKN2A, CDKN2B, CDKN3, CDO1, CDT1, CEBPG, CENPC, CENPE, CENPF, CENPH, CENPI, CENPK, CENPL, CENPN, CENPP, CENPV, CENPW, CEP170B, CEP55, CEPT1, CES1, CETP, CFH, CFI, CHAF1B, CHDH, CHIA, CHKA, CHMP4C, CHODL, CHRDL1, CHRM2, CHST6, CHTF8, CIP2A, CKAP2, CKS1B, CKS2, CLDN5, CLEC3B, CLIC6, CLINT1, CMBL, CNN2, CNP, CNPY2, COA7, COL18A1, COL8A1, COMMD3, COMT, COQ10B, COQ7, COQ9, CORO2A, COX10, CP, CPAP, CPEB4, CPED1, CPN1, CPT1A, CRELD2, CREM, CRHBP, CRHR2, CRISPLD1, CRMP1, CROT, CRY2, CRYZL1, CSDE1, CSNK1G1, CSRNP1, CSTA, CTH, CTNNB1, CTSS, CUEDC2, CXADR, CYCS, CYFIP2, CYP1A2, CYP1B1, CYP3A7, CYP4B1, CYP4V2, CYP8B1, CYTH3, DAB1, DAPP1, DBI, DCBLD1, DCDC2, DCK, DCTD, DDAH1, DEPDC1, DEPDC1B, DGKZ, DGUOK, DHCR24, DHCR7, DHTKD1, DIAPH3, DIO3, DLC1, DLGAP5, DMXL2, DNA2, DNM1, DOCK7, DOK2, DOLK, DOP1B, DPP4, DPYD, DRAM1, DSCC1, DTL, DTX3L, DTYMK, DUSP14, DUSP23, DUSP8, DUT, DYNC1LI1, DYNC2LI1, DZIP1, E2F8, EAF2, ECI2, ECT2, EEF1B2, EGFR, EHBP1, EHHADH, EIF2AK4, EIF4EBP1, ELF3, ELL, ELOVL1, ELOVL2, ELOVL5, ELOVL6, EME1, EML4, ENOX1, ENPEP, ENPP2, ENTREP1, EPB41L4A, EPB41L5, ERCC6L, EREG, ERI2, ESCO1, ESPL1, ETNPPL, EVI5, F11, F2RL1, FA2H, FAAP24, FABP5, FABP7, FADS1, FADS2, FAH, FAM110B, FAM114A2, FAM135A, FAM162A, FAM234A, FAM234B, FARSA, FASN, FAT1, FBH1, FBXL12, FBXL8, FBXO25, FBXO9, FDFT1, FDPS, FDXR, FECH, FEN1, FGD3, FGF19, FGF23, FGFBP1, FGFR3, FHL2, FIGNL1, FILIP1L, FKBP5, FKBP8, FN1, FN3K, FNIP1, FPGS, FRK, FRRS1, FRY, FST, FSTL4, FZD2, G0S2, G2E3, GAB2, GADD45B, GALC, GALE, GALK1, GALNS, GART, GATA5, GBA2, GBE1, GCAT, GCLC, GCNT2, GDPD1, GJA1, GK, GLCCI1, GLIPR2, GLTP, GM2A, GMNN, GNG10, GNG4, GNLY, GNPAT, GNPNAT1, GOLGA4, GPAM, GPAT4, GPATCH4, GPC1, GPRC5A, GPT2, GPX3, GRAMD1B, GRB10, GSTA3, GSTA4, GSTT1, GSTZ1, GTSE1, GUCA2B, GUCY2C, GUSB, H2AZ2, HABP2, HADHA, HADHB, HAL, HASPIN, HAUS1, HAUS8, HDAC9, HDX, HEPH, HERPUD1, HES4, HEXB, HEXIM1, HIBADH, HIP1R, HJURP, HKDC1, HLCS, HMGB2, HMGCL, HMGCR, HMGN5, HMMR, HNMT, HPCAL1, HSD17B12, HSD17B7, HSP90B1, HSPD1, HTATIP2, HTR1D, IDH3A, IDI1, IFRD1, IFT80, IGDCC4, IGF1, IGF2BP3, IGFALS, IGFBP1, IGFBP2, IKBIP, IL16, IL18, IL1RAP, IL20RA, IMPA2, INCENP, INSIG1, IP6K2, IQGAP2, IRF1, IRF6, IRF9, IRS4, ISOC1, ITGB2, ITGB3BP, ITGBL1, JUN, KAT2B, KCNK5, KCNMA1, KCNMB1, KCTD14, KDSR, KIAA0319L, KIAA0930, KIAA1671, KIAA1958, KIF11, KIF14, KIF15, KIF18A, KIF20A, KIF23, KIF24, KIF25, KIF2C, KIF4A, KLB, KLF10, KLF15, KLF6, KLF9, KLHL3, KLHL42, KNL1, KNSTRN, KNTC1, KPNA2, KREMEN1, KRT19, KRT20, KYNU, L3HYPDH, LAD1, LAMB1, LAMB3, LAMP2, LAPTM4B, LCAT, LDAH, LDB3, LDHA, LDHB, LDLR, LDLRAD3, LDLRAP1, LECT2, LGI1, LHFPL5, LIFR, LIMK1, LIPA, LIPC, LIPG, LONRF1, LPAR6, LPCAT3, LPIN1, LPL, LRP12, LRP4, LRRFIP2, LSM6, LSS, LTBP1, LYN, MAD2L1, MAN1B1, MAN2B2, MAPK6, MARVELD3, MASP2, MASTL, MBL2, MC5R, MCCC1, MCCC2, MCF2, MCM3, MCM5, MCM6, MCPH1, MCRIP2, ME1, MED6, MEF2C, MEIOB, MELK, METTL23, MFGE8, MFSD2A, MGARP, MGME1, MGST3, MID1IP1, MIPEP, MIS12, MIS18A, MKI67, MMAB, MMD, MMP1, MMP7, MOGAT1, MPC1, MPEG1, MPZL2, MRPL15, MSH2, MSMO1, MSRB3, MTFR2, MTHFD1, MTHFR, MTTP, MTURN, MTUS1, MVD, MXD3, MYBBP1A, MYC, MYH15, MYL4, MYLK, MZT1, NAA50, NAAA, NAMPT, NANP, NAPEPLD, NARF, NAXE, NBEAL1, NCALD, NCAPD3, NCAPG, NCAPH, NCOR1, NDC1, NDC80, NDE1, NDFIP1, NDRG1, NDUFA10, NDUFS4, NEBL, NEDD4, NEIL3, NEK2, NEK3, NFE2L1, NFIA, NGEF, NID1, NIM1K, NIPAL4, NIPSNAP2, NIT2, NMRK1, NNT, NOLC1, NPEPPS, NPR3, NPTX2, NR0B1, NRSN1, NSDHL, NSMCE3, NSUN3, NT5C2, NTSR1, NUF2, NUFIP2, NUP210, NUP93, NUSAP1, NXNL2, NXT2, OAT, OBSCN, OGDH, OGDHL, OIP5, ORC1, ORC4, ORC6, ORMDL1, OSBPL1A, OSBPL6, OSMR, PA2G4, PALMD, PANK3, PAPSS2, PARP14, PARP4, PARP9, PATJ, PBK, PBLD, PCCA, PCK1, PDAP1, PDCD4, PDE3B, PDE8A, PDGFA, PDK3, PDK4, PDLIM1, PDZK1, PEMT, PER2, PER3, PEX1, PEX11A, PFKL, PGM1, PGM3, PGP, PHYHD1, PI3, PID1, PIGB, PIGC, PIGF, PIGR, PIK3AP1, PIK3IP1, PIK3R3, PIM3, PISD, PKHD1, PKIG, PKP2, PLAGL1, PLEKHH2, PLIN1, PLIN2, PLK1, PLK4, PLOD1, PLS3, PLSCR1, PLXNA4, PM20D2, PMEPA1, PMP22, PMS1, PNPLA3, POC1A, POC5, POLDIP2, POP5, POSTN, POU2AF1, PPARD, PPARG, PPARGC1A, PPM1K, PPP1R3B, PPP1R3C, PPP1R9A, PPP4R2, PRC1, PRDX6, PRELID1, PREX1, PRKAR2A, PRKCE, PROS1, PRR11, PRSS23, PRSS35, PSMD10, PSMG2, PTCH1, PTDSS1, PTDSS2, PTGDS, PTGER4, PTGS2, PTH1R, PTPRC, PTPRG, PTPRR, PTTG1, PWP1, PXDC1, PYCR3, PYROXD2, RAB11FIP4, RAB17, RAB20, RAB31, RAB5A, RACGAP1, RAD18, RAD21, RAD51, RAD51B, RAF1, RALB, RANBP1, RAPGEF1, RAPGEF2, RASGEF1A, RASSF2, RB1, RBBP7, RCBTB1, RCN1, RDH12, REEP1, RELB, REPS2, RERE, RETREG2, REXO1, RFC2, RFX3, RGS4, RGS5, RHAG, RHBDF1, RHOU, RIMBP2, RIOK3, RIPK3, RIPOR2, RNASEL, RNASET2, RNF103, RNF144A, RP2, RPL21, RPL29, RPS27L, RPS6KA1, RRM1, RSU1, RTKN2, RTN4, RUMY1, RUVBL1, S100A10, S100A9, S100Z, SACK1D, SAR1B, SARM1, SASS6, SCCPDH, SCD, SCN4A, SEC16B, SECISBP2L, SEL1L3, SELENOH, SELENOI, SELENOP, SEMA6D, SERPINA4, SERPINA5, SERPINB10, SERPINF1, SGK1, SGMS1, SGO1, SH3BGRL2, SH3KBP1, SHF, SHROOM1, SKA3, SKIL, SLBP, SLC16A10, SLC16A5, SLC1A6, SLC22A5, SLC25A29, SLC25A32, SLC25A4, SLC27A1, SLC2A12, SLC2A3, SLC2A5, SLC2A9, SLC30A5, SLC39A5, SLC39A8, SLC41A2, SLC41A3, SLC47A1, SLC4A10, SLC4A7, SLC68A1, SLC6A12, SLC6A6, SLC71A1, SLC7A10, SLC7A2, SLC7A9, SLC9A7, SLCO1B1, SLCO2B1, SMC2, SMIM20, SMIM3, SMOC1, SMPDL3A, SMYD2, SNAP91, SNRPA1, SNRPE, SNRPG, SNX13, SOAT1, SOCS3, SORL1, SPATA13, SPCS2, SPTBN5, SQLE, SQSTM1, SREBF2, SRGAP1, SRL, SRPK2, SRSF3, SRSF5, SSPN, ST8SIA5, STARD4, STARD5, STEAP3, STIL, STMN1, STRIP2, STT3B, STYX, SUCO, SULT1B1, SURF1, SVIL, SYDE2, SYNGR3, SYPL1, TACC3, TADA2A, TAGLN, TANGO2, TAP2, TBC1D1, TBC1D30, TBC1D5, TBC1D8, TBCA, TBPL1, TCN2, TCP11L1, TCTN2, TEN1, TENM2, TENT5A, TERF1, TFB2M, TFCP2L1, TFDP2, TFG, TFRC, TGFBR3, THBS4, THRSP, TIMD4, TIMM17A, TINAG, TK1, TLCD1, TLCD4, TLE1, TLN2, TM4SF4, TM6SF1, TMCC2, TMEM138, TMEM184A, TMEM41A, TMEM41B, TMF1, TMPRSS2, TNFRSF21, TNFSF10, TNNC1, TOB2, TOGARAM1, TOP2A, TOP3A, TP53INP1, TPD52, TPPP, TPPP2, TPX2, TRAF7, TRANK1, TRIB2, TRIM14, TRIP11, TRIP13, TRPC1, TRPM1, TSC22D1, TSPAN13, TSPAN7, TSPAN9, TSR1, TTF2, TTK, TTLL5, TTPA, TTR, TUBA1C, TUBB1, TUBD1, TULP3, TUT4, TXNRD3, TYMS, UBE2J1, UBE2T, UBE3C, UBXN2A, UCHL1, UCK2, UGP2, UGT1A1, UGT2A1, UHRF1, ULK1, ULK2, UMPS, UNG, UPP2, UTP11, VAT1, VIPR1, VMA12, VNN1, VPS33B, VRK1, VSNL1, WAPL, WEE1, WWP1, XKRX, XPR1, YPEL2, ZBTB16, ZBTB20, ZC3HAV1, ZNF532, ZYG11B

Column: 12864_2018_5080_MOESM3_ESM.xlsx-D3_vs_D9_403_AR-DEGs-Symbol
Genes (401): AACS, AADACL2, ABCC6, ABCC8, ABCC9, ACE2, ACSL6, ACTL6A, ADAMTS3, AGMAT, AGMO, ALG8, ANLN, ANTXR1, ARHGAP19, ARHGEF39, ARRDC2, ARSL, ASPM, ATAD2, ATAD3A, ATAD5, ATR, AURKA, B2M, BARD1, BCL6, BIRC5, BLM, BORA, BORCS6, BRCA1, BRCA2, BTG2, BUB1B, C7, C8G, CA5A, CAPRIN2, CARHSP1, CCBE1, CCDC15, CCNA2, CCNB2, CCNB3, CCND2, CCNE2, CCNF, CCNG2, CD247, CD3D, CD3E, CD74, CDC20, CDC7, CDCA3, CDCA7, CDCA7L, CDH17, CDK1, CDKN2A, CDKN2B, CDKN3, CDT1, CEBPG, CENPC, CENPE, CENPF, CENPH, CENPI, CENPK, CENPL, CENPM, CENPN, CENPP, CENPQ, CENPU, CENPW, CEP192, CEP55, CEP89, CHAF1A, CHAF1B, CHODL, CHRM2, CHTF8, CIP2A, CISH, CKAP2, CKAP5, CKS1B, CKS2, CLEC3B, CNIH1, CPAP, CREBL2, CRMP1, CRYZL1, CSE1L, CSTA, CUEDC2, CXCL12, DAB1, DCK, DEPDC1, DEPDC1B, DGKZ, DGUOK, DHCR7, DIAPH3, DLGAP5, DNA2, DNAJC9, DTL, DUT, E2F7, E2F8, ECT2, ELOVL6, EME1, ENPEP, ERCC6L, ERI2, ESCO2, ESPL1, EXO1, EXOSC8, EZR, FAAP24, FADS2, FANCC, FBXO25, FBXO39, FDFT1, FEN1, FGF23, FGFR2, FIGNL1, G2E3, GADD45B, GAR1, GAS2L3, GMNN, GPAM, GPATCH4, GPSM2, GSTA3, GSTA4, GTF2H3, GTSE1, HABP2, HASPIN, HAUS1, HAUS6, HAUS8, HEATR1, HELLS, HEPH, HJURP, HKDC1, HMGB1, HMGB2, HMGN5, HMMR, HSBP1L1, HSD17B12, HSP90AB1, IDI1, IGF1, IGF2BP3, IGFALS, IGFBP4, IGFBP7, IL16, IL33R, INCENP, ITGB3BP, ITPR3, KAT2B, KATNA1, KCNJ8, KIF11, KIF14, KIF15, KIF18A, KIF20A, KIF23, KIF24, KIF2C, KIF4A, KLF10, KMO, KNL1, KNSTRN, KNTC1, KPNA2, KPNB1, KREMEN1, LAPTM4B, LDLRAD3, LGALS1, LGALS2, LMNB1, LPL, LRRCC1, LSM7, LSS, LY6E, LYAR, MACROH2A2, MAD2L1, MAD2L1BP, MAP3K7CL, MARVELD3, MASTL, MCM2, MCM3, MCM5, MCM6, MCPH1, MECOM, MGME1, MIS12, MIS18A, MKI67, MMAB, MMP1, MMP2, MSH2, MTBP, MTFR2, MTHFR, MXD4, MYBL1, NAXE, NCAPD2, NCAPD3, NCAPG, NCAPH, NDC1, NDC80, NDE1, NEIL3, NEK2, NEMP2, NICOL1, NIM1K, NOLC1, NSUN3, NTM, NUF2, NUP37, NUP42, NUP43, NUP93, NUSAP1, ODF2, OIP5, ORC1, ORC4, ORC6, OSGIN1, PA2G4, PAK1IP1, PBK, PCK1, PCMTD1, PCNA, PEX11A, PHYHD1, PID1, PIGR, PIK3IP1, PKHD1, PKIA, PKP2, PLK1, PLK4, PM20D2, PNPLA3, POC1A, POC5, POLA1, PPARA, PRC1, PRMT3, PRNP, PROS1, PRR11, PRSS35, PSMC3IP, PTGDS, PTTG1, RAB5A, RACGAP1, RAD18, RAD51, RAD52, RAD54B, RAD54L, RANBP1, RBM15, RCBTB1, RDH12, RFC2, RFC3, RGS5, RHAG, RIF1, RIPK3, RNF103, RPA1, RPA2, RPL21, RPS6KA1, RRM1, RRM2, RTTN, RUMY1, SACK1D, SAP30, SARM1, SASS6, SCN4A, SECISBP2L, SELENOI, SERPINA5, SERPINF1, SGO1, SHCBP1, SKA2, SKA3, SLBP, SLC20A2, SLC25A17, SLC25A32, SLC35F2, SLX4IP, SMC2, SMC4, SNRPA1, SNRPE, SNU13, SNX22, SOCS3, SORL1, SOX17, SPARC, SPR, SQLE, SRSF3, ST3GAL5, STIL, STMN1, TACC3, TADA2A, TAT, TERF1, TFDP1, TFDP2, TICRR, TK1, TLCD1, TMCC2, TMEM184A, TMPO, TNFAIP1, TOP2A, TOP3A, TP53INP1, TPPP, TPX2, TRAPPC10, TRIP11, TRIP13, TSC22D1, TST, TTF2, TTK, TTPA, TUBB2A, TUBB2B, TUBD1, TULP3, TXNRD3, TYMS, UBE2T, UBE3D, UCHL1, UHRF1, ULK1, ULK2, USP1, VRK1, VWF, WDR76, WDR77, WEE1, XKRX, YPEL2, ZBTB20

Column: 12864_2018_5080_MOESM3_ESM.xlsx-1004_Common_E16-E18-E20_vs_D3-Symbol
Genes (1001): AACS, AADACL2, AASS, ABAT, ABCA3, ABCA8, ABCB11, ABCB9, ABCC6, ABCC8, ABCC9, ABCD2, ABCF2, ABCG8, ABHD5, ABI3BP, ABRACL, ABTB1, ACACA, ACAT2, ACBD7, ACKR3, ACLY, ACOT8, ACSBG2, ACSL3, ACSL5, ACTR2, ACTR3B, ACTR6, ADA, ADAM28, ADAMTS17, ADGRF5, ADHFE1, ADIPOR2, ADRA1B, AFMID, AGA, AGAP3, AGPAT2, AHSA1, AIFM2, AK1, AK2, AK3, AK4, AKAP12, AKIP1, AKR1A1, ALCAM, ALDH9A1, ALKAL2, AMD1, ANG, ANGPTL4, ANK2, ANKH, ANKRD50, ANKRD9, ANO1, ANTXR1, ANXA13, AP2A2, AP3S1, APOB, AQP1, ARG2, ARHGAP11A, ARHGEF1, ARHGEF10, ARL9, ARSD, ASB13, ASB5, ASCL1, ASMTL, ASS1, ATAD2, ATG12, ATG13, ATN1, ATP1A1, ATP1B3, ATP23, ATP2B2, AURKA, B4GALT6, BACE2, BAG3, BAIAP2L1, BAK1, BARD1, BAZ1A, BCHE, BCKDHB, BCL2A1, BECN1, BEND4, BHLHE40, BHLHE41, BLMH, BLVRA, BMP10, BMP5, BMS1, BNIP3, BORA, BORCS6, BPNT1, BRCA1, BRD1, BRF1, BRI3BP, BRINP1, BRIX1, BSG, BST1, BTG2, BUB1, C12orf75, C1QTNF7, C1S, C5, C8G, CA13, CA5A, CABIN1, CACHD1, CADPS2, CAMK4, CAPRIN2, CASP8, CAST, CBR1, CCBE1, CCDC57, CCDC82, CCNF, CCT4, CCT5, CCT6A, CDC123, CDC37L1, CDC42SE2, CDCA3, CDH2, CDH5, CDHR2, CDKN2A, CDKN2B, CDKN3, CDO1, CDV3, CENPC, CENPE, CENPH, CENPI, CENPK, CENPL, CENPN, CENPQ, CENPU, CENPW, CEP192, CEP43, CEP55, CEP78, CEP85L, CEPT1, CES1, CFI, CHIA, CHID1, CHMP4C, CHORDC1, CIRBP, CISD3, CLDN1, CLDN2, CLDN5, CMBL, CNP, COA7, COBLL1, COCH, COL14A1, COL18A1, COL1A1, COL1A2, COL24A1, COL3A1, COL5A1, COL5A2, COL6A2, COLEC10, COLEC11, COPS3, COQ10B, CORO2A, COX18, CP, CPB2, CPED1, CPN1, CPPED1, CPQ, CPSF4, CPT1A, CREBL2, CREBRF, CRHBP, CRHR2, CRIP2, CRISPLD1, CROT, CRYBG3, CTNND2, CTSO, CTSV, CXCL12, CYFIP2, CYP1A2, CYP2R1, CYP2U1, CYP4B1, CYP4V2, CYP7A1, DAB1, DAPP1, DBF4, DCAF10, DCAF12, DCDC2, DCK, DCLRE1A, DCN, DCPH1, DDC, DDX47, DENND4A, DGKQ, DGKZ, DGUOK, DHCR24, DHCR7, DHODH, DHRS3, DIAPH3, DIDO1, DIO3, DIS3L, DLC1, DNA2, DNAAF4, DNAJA1, DNAJC12, DOCK7, DOCK9, DPP4, DRAM1, DTL, DTNA, DUS1L, DUSP14, DUSP23, DUSP8, DUT, DYNC1I1, DYNC1LI1, DZIP1, E2F1, E2F7, E2F8, EAF2, ECHDC2, ECHS1, ECPAS, EDNRA, EGFL7, EGFR, EHBP1, EHD3, EHHADH, EIF1AY, EIF2AK2, EIF5B, ELF3, ELOVL1, ELOVL2, ELOVL5, ELOVL6, EME1, ENPEP, ENPP2, ENPP3, ENTREP1, EPB41, EPHX1, EPHX2, EPN2, EPS15, ERCC6L, EREG, ERG, ESCO2, ETFRF1, ETNK2, ETNPPL, EVI5, EXD3, EYA3, F11, F2, F2RL1, F5, FA2H, FAAP24, FABP1, FABP5, FABP7, FADS1, FADS2, FAM110B, FAM149A, FAM177A1, FAM20A, FAM53A, FANCG, FASN, FAT1, FBLN1, FBLN2, FBP2, FBRSL1, FBXL20, FBXO22, FBXO32, FCHSD2, FDFT1, FDPS, FDXR, FECH, FGD3, FGFR2, FGFR3, FGFRL1, FHIT, FITM2, FKBP10, FKBP5, FMNL2, FN3K, FNDC3A, FREM1, FRK, FRY, FSTL1, FUCA1, FYN, FZD2, FZD5, G6PC2, GAB2, GADD45B, GALNT18, GARNL3, GAS2, GATA5, GATD1, GATM, GBE1, GCLC, GCNT7, GDA, GDF2, GDPD5, GFRA3, GGPS1, GGT5, GHR, GIMD1, GJA1, GLDC, GLIPR2, GLTP, GLUL, GNB1L, GNG10, GNPAT, GPAM, GPAT4, GPLD1, GPRC5A, GPT2, GRAMD1B, GRIP2, GSTA3, GSTA4, GSTO1, GSTZ1, H2AZ1, HACD2, HADHB, HAO2, HARBI1, HAT1, HAUS1, HAUS6, HDAC4, HDX, HELLS, HES4, HGSNAT, HHIP, HIC2, HIP1R, HIPK2, HKDC1, HLCS, HMGCL, HMGCR, HMOX1, HMOX2, HNRNPDL, HPCAL1, HPS5, HSD17B12, HSD17B7, HSD3B2, HSP90AA1, HSP90AB1, HSPA4L, HSPD1, HSPH1, HTATIP2, HVCN1, HYAL1, ICE1, ID2, IDH1, IDI1, IFI27L2, IFI6, IFIH1, IFNLR1, IFT80, IGF2BP2, IGFALS, IGFBP1, IGFBP2, IL13RA1, IL1RAP, IL20RA, INSIG1, IQGAP2, IRF1, IRS4, ITGB2, ITGB5, ITGBL1, ITIH2, ITPR3, JAK1, JAM2, JARID2, JMJD6, KAT2B, KCNJ8, KCTD14, KDSR, KHDRBS3, KIAA0930, KIAA1210, KIF23, KIF24, KIZ, KLF13, KLHL2, KLHL25, KMO, KMT2E, KNL1, KNSTRN, KRT19, KXD1, KYNU, L3HYPDH, LAMB1, LAMP2, LAPTM4B, LCAT, LDLR, LDLRAD4, LEAP2, LECT2, LGALS2, LGALS8, LGALSL, LGI1, LHFPL6, LIMK1, LIPA, LIPC, LIPG, LLPH, LNPK, LONRF2, LOX, LOXL1, LPCAT3, LPIN2, LPL, LRP1, LRP2BP, LRRC39, LRRC8B, LRRFIP1, LSM3, LSM4, LSM8, LSS, LUC7L3, LY6E, LYAR, LYN, LYPLAL1, MAN1B1, MAN2A1, MANBA, MAP1LC3B, MAP2K2, MAPK6, MASP1, MASP2, MBL2, MCCC1, MCCC2, MCF2L, MCM2, MCM4, MDK, ME1, MEAK7, MED13, MEF2A, MELTF, METAP1, METTL23, MFSD2A, MGARP, MGST3, MIS12, MKI67, MLEC, MLH1, MMADHC, MMP1, MOB4, MOCS1, MOG, MOGAT1, MPC1, MPP1, MPPE1, MPPED1, MRPL14, MRPL27, MSMO1, MTCL1, MTIF2, MTTP, MTURN, MTUS1, MVD, MXD4, MXRA8, MYBL1, MYC, MYL4, MYO1C, NAAA, NABP1, NAE1, NAMPT, NANS, NAPEPLD, NARF, NBN, NCALD, NCAM1, NCAPG, NCAPH, NCKAP5, NDC1, NDE1, NDRG1, NEDD4, NEIL3, NEK2, NEMP2, NEO1, NHP2, NID1, NID2, NIPAL4, NIPSNAP1, NIPSNAP2, NIPSNAP3A, NIT2, NLK, NME4, NMI, NMRK1, NOM1, NOP14, NOS2, NPTX2, NR1H4, NRSN1, NRXN1, NSDHL, NSMCE3, NSMCE4A, NSUN3, NTRK2, NTSR1, NUB1, NUBP2, NUBPL, NUDT1, NUFIP2, NUP210, NUP35, NUP42, NUP50, NUP54, NUSAP1, ODC1, OGN, OGT, OLA1, OLFM3, OPTN, ORAI2, ORC1, ORC5, ORMDL1, OSBPL10, OSGIN1, OXNAD1, PA2G4, PABIR2, PACRG, PAH, PAICS, PALMD, PANK1, PANK3, PAPSS2, PAQR7, PARP14, PCMTD1, PCNA, PCYOX1, PDCD4, PDE5A, PDGFRL, PDHA1, PDHB, PDK4, PECAM1, PECR, PEMT, PER3, PEX1, PEX10, PEX6, PFKL, PGM2, PGP, PHACTR2, PID1, PIGC, PIK3IP1, PIM3, PIP5K1B, PISD, PITPNB, PKD2, PKP2, PLCXD1, PLEKHA3, PLIN2, PLPP3, PLXNA4, PNISR, PNPLA3, PNRC1, PNRC2, POLDIP2, POLG2, POMP, POSTN, PPA1, PPARA, PPARD, PPARG, PPARGC1A, PPAT, PPFIBP2, PPM1A, PPM1K, PPP2R3A, PPP4R2, PRC1, PRELID1, PRELID3A, PREX2, PRKCE, PRMT3, PRNP, PROC, PROM1, PROS1, PROZ, PRR11, PRRG1, PSAT1, PSEN2, PSME3, PTCH1, PTGDS, PTGER4, PTGES3L, PTGR2, PTH1R, PTPN11, PTPN3, PTPRR, PXDN, QSOX2, RAB39B, RAB8A, RACGAP1, RAD1, RAD18, RAD51, RANGAP1, RAPGEF1, RAPGEF6, RB1, RBM5, RBPMS, RCHY1, RCL1, RCSD1, RDH12, REEP3, RERG, RESF1, RET, RFC3, RGN, RHOB, RHOF, RHOJ, RHOQ, RIF1, RIN2, RMI1, RNF144A, RNF19A, ROR1, RORA, RP2, RPA2, RPL22L1, RPP25L, RPS14, RRM2, RSPO3, RTN4, S100A10, S100Z, SACM1L, SAR1B, SARDH, SCCPDH, SCD, SDAD1, SEBOX, SEC61B, SEC61G, SECISBP2L, SELENOI, SELENOP, SEMA5A, SEMA6A, SEMA6D, SERPINF1, SERPINF2, SERTAD2, SGK1, SGO1, SGTB, SH3BP5, SH3KBP1, SH3TC1, SHF, SHPK, SHROOM1, SIKE1, SIRT1, SIRT5, SKA3, SLC12A2, SLC13A3, SLC16A1, SLC16A2, SLC1A4, SLC20A2, SLC22A5, SLC25A29, SLC25A30, SLC25A39, SLC27A4, SLC2A1, SLC2A10, SLC2A12, SLC2A3, SLC2A5, SLC30A5, SLC35F2, SLC37A4, SLC38A2, SLC38A4, SLC40A1, SLC44A1, SLC47A1, SLC4A7, SLC51A, SLC51B, SLC6A4, SLC71A1, SLC7A2, SLC7A5, SLC9A6, SLC9A7, SLCO1A2, SLCO1B1, SLCO1B3, SLCO2B1, SMARCA1, SMARCA5, SMARCD3, SMC4, SMC5, SMCO4, SMIM3, SMIM5, SMIM8, SMPD4, SMPDL3A, SMYD2, SNAP91, SNRPA1, SNU13, SNX7, SOD3, SORBS1, SOX17, SOX18, SOX7, SOX8, SOX9, SPARC, SPI1, SPOPL, SQLE, SREBF2, SRI, SRSF5, ST3GAL5, ST8SIA5, STAB2, STARD4, STARD5, STAU2, STEAP3, STK17B, STKLD1, STON1, SUCO, SULT1B1, SUN1, SVIL, SYNE2, SYPL1, TADA2A, TBC1D30, TBC1D8, TBPL1, TCIRG1, TCP11L2, TCTN2, TENT5A, TERF1, TET2, TGIF1, THAP12, THPO, TINAG, TIPARP, TIPIN, TK1, TLCD1, TLNRD1, TM4SF4, TMCC1, TMCC2, TMEM183A, TMEM204, TMEM229B, TMEM35B, TMEM37, TMEM53, TMEM62, TMPRSS6, TNFAIP1, TNFRSF11A, TNFRSF21, TNFSF10, TNIP2, TNK2, TOP3A, TPM1, TPPP, TPRA1, TPX2, TRAF7, TRAPPC10, TRIB2, TRIM14, TRIP13, TRNT1, TRPM1, TRPM7, TSEN2, TSPAN13, TSPAN33, TSPAN8, TSR1, TTC27, TTC3, TTK, TTLL5, TUT7, TXNDC9, TXNL1, UBALD1, UBE2K, UBE3D, UCHL1, UCK2, UGP2, UHRF1, UPRT, VAV3, VEZT, VKORC1L1, VPS13D, VPS16, VSNL1, VWF, WAPL, WASHC3, WDFY2, WDFY3, WDR1, WDR75, WDR77, WNT11, WWP1, XDH, XIAP, XPO4, YPEL1, YPEL2, YWHAH, ZBTB16, ZCCHC2, ZDHHC2, ZDHHC21, ZEB2, ZFAND4, ZHX1, ZMYND11, ZNF217, ZNG1A, ZZEF1
